Paper: PMC4062050
Gene lists read by software from the paper's tables and supplementary files (Rummagene). Names were converted to human gene symbols, whatever the organism studied; row order is not kept.

Column: gm559.nxml--Gene
Caption: two or more tumors. The altered genes significantly affected 20 known pathways (corrected P <0.0**1**)  Genes recurrently mutated in MNAKRASGNASPOM121L12DOK6IRX6KRT37EEF1A1CRY2SMAD2SNTG1OCA2EPHA10ZNF512BPTCHD3ANKRD24DCLK1PCDH10MTIF2ITGA11COL5A3PCDH17CNTNAP2TRPS1ABCA7FAT4DOCK3ZNF469SPTA1COL6A3LAMA1APOBCSMD1MUC16TTN
Genes (34): TTN, ZNF469, POM121L12, PCDH10, ABCA7, MUC16, PTCHD3, GNAS, FAT4, DCLK1, ITGA11, CNTNAP2, CRY2, EPHA10, ANKRD24, APOB, COL6A3, PCDH17, MTIF2, ZNF512B, IRX6, CSMD1, TRPS1, DOCK3, SPTA1, SMAD2, COL5A3, DOK6, OCA2, SNTG1, KRT37, KRAS, LAMA1, EEF1A1

Column: gm559-S3.xls-Table_S4-Unnamed_5
Caption: We identified 2,17**3**  Additional file 3Supplemental Tables S1 to S17  Click here for file
Genes (624): DRC7, USP49, RBM46, JUP, DPP7, TMEM207, IRS1, FARP1, CRY2, HGF, PDZRN4, C2orf81, GGN, WDR12, UCP1, DOK6, PRDM4, MIDEAS, SBF2, PDZD2, SNED1, BCL2L11, GAD1, IFI35, EDA2R, DNM1L, IRX6, CINP, TNNT3, DDHD1, SYNPO2, SYT11, KCNK5, RABGAP1L, CORIN, SLC41A2, AGAP2, MEGF8, PCDHB1, OR2AJ1, ANOS1, IRX1, FLOT2, ZFP36L1, CLCA2, ITPKB, PTPRG, CALCOCO2, COL7A1, ZNF469, THRB, VPS13B, CFAP54, HHIPL1, EML1, SLC27A3, PPTC7, FBXL7, SYNE1, CCR1, COL26A1, GNL3L, E2F6, MYCBP2, ALDH3B2, TGIF2LX, HNF1A, ARHGAP44, STON1-GTF2A1L, GNAS, ANK1, CCT8L2, ZNF134, CDK13, MAP4K5, ZNF689, NCAM1, TMEM119, EGFLAM, GRIN2B, APCDD1, RASGRP3, TBC1D9, PHF3, ANK2, ASTN1, AIMP1, CNOT10, ESRP1, VPS13C, KIN, ADCY8, DLGAP2, TM6SF1, KDM2A, ZNF648, PSTPIP2, FAM135B, TRPS1, MYO3A, AKAP9, PDLIM2, OR8K3, OR2G6, RNPEP, MCMBP, FEV, COL20A1, CRACD, MACF1, DOCK3, CCDC9, UBE4B, RAPGEF2, ZNF462, BAZ2A, CHD9, ECE2, CORO7, ZFP14, DYNC1I1, GIT2, CHRNA9, VWA2, METAP2, PABPC5, IL6, KANK4, DLG2, CCDC172, ZNF451, CSMD3, KIF4B, AGRN, CARD11, PTPRS, LINGO2, BST1, CMSS1, TENT4B, CHD3, WDR49, PLEKHA6, PITRM1, ADGRE3, FBXO39, FOXA3, DRC5, HAPLN1, A2M, SNAI3, RPL3L, PIK3C2G, ALDH1L1, THBS2, ARIH1, CD36, RPS11, SPANXN3, SRSF4, CSMD1, ALB, PRKACA, ETNK2, MFSD2B, RIMS1, HOXC6, TULP4, FCRL3, HRH3, ITGA7, OR5T2, RPGR, TTC39A, SENP3, RBFOX3, CNTN6, RASSF9, DGUOK, CPS1, ZNF429, SACS, FGF6, ZBTB7C, CLTB, NAMPT, SLC2A5, ACTA1, BSX, ADAMTS1, FAT3, WDR4, LZTS2, MEIS2, KCNC1, ADAMTS13, BIRC6, GSPT2, POM121L12, LAMA1, ADGRB2, POLR2B, SMARCA4, FREM2, CTNND1, C9orf40, RAP1B, PCDHA12, CDC20B, ZPLD1, LTBP3, SMAD2, OR9G4, SPTA1, IRF2BPL, PHACTR3, DNAH2, CTNNB1, NCAPG2, METTL17, AR, TSHZ3, MRPL38, ADRM1, TECRL, THUMPD2, ADAMTS10, TRIM45, SNW1, MORC3, CFAP95, FLG, EPHA10, ADAMTS18, OR52H1, MYH6, TNS3, JAKMIP1, SRRM3, SMAD3, KLHDC4, SEMA7A, CHCT1, SLC6A18, HAUS5, EIF3H, COL4A3, TBP, MAML1, PCDH17, ACSM4, KRT10, CASKIN1, FAM13A, SLC6A2, PNPLA5, MYO18A, FCRLB, ZNF552, SNTG1, ATP13A2, MST1R, SYTL2, OR4D10, PLIN4, GRM6, PREP, ATP8B2, ASIC1, PLCB1, CDH2, ZNF512B, ZNF485, ACACA, TSPYL4, NPAP1, B3GALT1, FRY, GRIN2C, ARFGEF1, RBM10, PPP1R35, HSPG2, MYO16, CCDC191, PRR21, SORCS1, GUCA1A, AMPD2, NCKAP5, POR, CACNA1E, SH3GL1, ACY1, ZXDA, GRB14, FAT4, DLEC1, WDR18, CPA4, TTN, RAPGEF6, HLA-DPB1, NKX6-1, MUC16, FLNB, C1QTNF8, ZNF541, CLDN22, EFHD1, GOLGA4, ASTL, TBK1, ENTPD8, LIG4, ERCC6L, CPNE5, UBXN11, LRP2, KRT37, COL11A1, TTC7B, WT1, SYNDIG1L, CDH6, GPR6, APOA5, MS4A6A, GANC, EAPP, IZUMO3, ADCY6, FCGBP, NXPE3, RBMX, PODXL, LILRB5, LRRTM1, BMP2, ZKSCAN1, NNT, PIWIL1, TNC, RUBCN, MAGEH1, FRMPD4, KCMF1, QSER1, TMEM200A, CELSR1, USP36, OCA2, VTN, NCOA6, TRPA1, SLC16A9, PABPC3, HOXA1, CIMIP2C, EYA4, NPAS4, KIR3DL2, HUWE1, KLF4, GRM5, PDZD7, MYO7A, CCDC83, A1BG, PLCE1, SERINC2, KRT71, JCHAIN, PCDH10, SLC39A3, DAB1, TNPO2, MAP1B, PTPN9, TRMT2A, KCNA1, SLC27A4, AJAP1, CLEC1A, SLCO3A1, TTC34, SLITRK2, GRIK5, SF3A2, WWC2, VASH2, APOB, ADAMTS16, KCNK2, LONRF2, ACTR3, PIEZO2, CNTNAP2, NCR2, WNT10A, DST, FOS, TGFBR2, GRM8, FASTKD1, ZNF282, B3GNT8, ST8SIA2, DMRTB1, AASDHPPT, PER2, GP9, PCDH18, NRG1, KRAS, GATA5, OMA1, IFNLR1, FGF13, CBLC, DNER, PRKD3, FOXP3, ZBP1, CTTN, TAOK1, HDAC9, ARFGEF2, KCNK1, IGSF10, TSGA10, MOCOS, DSG3, PTCHD3, CHST9, TDG, FBXO16, CDC23, IGFBP2, EHF, MAP2, ERICH6, GSG1L, KIF13B, URB1, IFNAR2, CSPG4, PNPLA7, GPX5, GNE, KIF26B, TMEM235, NOS1, RNF213, STK10, STAC, FAHD1, SLC17A3, MPDZ, SUPT16H, CLVS2, ITGA11, FYB1, TGFBR1, ZSCAN4, ABCA13, CMYA5, ZNF365, MVB12B, ARID1A, FAM53A, TENM4, MRC2, MLIP, SPTBN4, WNT7A, CD5L, CYTH4, HOXB9, KSR2, ROBO2, CD14, CPB2, P2RY4, PCDHB10, TPP2, MYL9, PCSK5, MN1, COL5A3, KCNJ16, MYH1, TP53, ODF2, PTTG1IP, CACNA1B, DCLK1, SP140L, MTIF2, BCLAF3, PRKCD, TMEM184B, ZFP36L2, POU4F2, MSR1, ARSG, C5AR2, ARGLU1, WDFY4, CEP126, DCAF12L1, ABCA7, NPY2R, UPRT, TLR10, PCDHB7, IZUMO1, ALDH9A1, NLRP11, ATR, MAP3K6, ANKRD24, EDIL3, SMAD4, ABAT, FAM13C, RBM25, SOS1, ZNF302, PDGFRB, ARMCX4, ACHE, DNAH10, PCDHB6, ZFHX4, CCDC60, ANGPTL1, CRTC2, EEF1A1, GARIN3, TMPRSS5, GRM1, CUBN, KDM2B, TET2, PRKCB, COX10, ANO7, FLG2, PMEPA1, MUC17, IQGAP3, PAPOLB, AVPR2, COL6A3, MRPL34, GATA6, MAGEB6, RAB5C, PTPN6, ATXN7L2, URB2, ACE, MSN, DNAJB11, ACAN, SPOCD1, DNASE1L3, HOXD3, OTOF, BIN1, PLEKHG4, ZMPSTE24, PDE7B, BRCA2, TBC1D32, PIK3CA, CLASRP, FNIP1, DYSF, ADCYAP1R1, GLI2, F2, EPPK1, SLC13A1, TRRAP, NLRP2, SOX3, TEX13A, IL1RAP, CCDC17, GRID1, NLRP13, NOL4L, P2RY10, HMCN1, TERF1, UNC80, MAPK4, ISM2, PTBP3, EN1, TDO2, TPO, DNAH8, ZNF679, CENPQ, ADARB1, CIMAP1B, DYNC2H1, ZNF773, RXRG, PTPRM, WRN, MUC5B, MDGA2, SLC1A6, H1-0, ASTN2, SPEN, RNF111, NOTCH2, DCHS1, AHRR

Column: gm559-S3.xls-Table_S15-Unnamed_1
Caption: We identified 2,17**3**  Additional file 3Supplemental Tables S1 to S17  Click here for file
Genes (7): SMAD2, TP53, TGFBR1, FAT4, SMAD3, SMAD4, FAT3
